Paper: PMC11792645
Source: Rummagene, which extracts columns of genes from supplementary tables. Genes are given as human symbols even where the study used another organism, and not in the table's order.

Column: 13018_2024_Article_5325.nxml-Table_3-orthopedic_surgical_robot_group_n_44; 13018_2024_Article_5325.nxml-Table_4-traditional_fluoroscopy_group_n_51
Genes (6): C3, C7, C6, C5, C4A, C2
